Paper: PMC10335929
Source: Rummagene, which extracts columns of genes from supplementary tables. Genes are given as human symbols even where the study used another organism, and not in the table's order.

Column: 41588_2023_1415_MOESM3_ESM.xlsx-LoF_compound_het_event_details-Unnamed_1
Caption: used in a second stage as a scaffold onto which rare variants (MAF < 0.**1**)  LoF compound heterozygous events on the UKB (WES) across human protein-coding genes. ‘num_ch_events’ is the number of individuals with compound heterozygosity for that gene; ‘num_inds_2_mut’ is the number of individuals with at least two mutations in any of the two copies of the gene; and ‘expected_ch’ is the expected number of individuals with compound heterozygous events, based their number of LoF mutations. Other columns represent presence of gene in several essential and nonessential gene lists
Genes (543): A2ML1, ABCA10, ABCA13, ABCA5, ABCA7, ABCA8, ABCB5, ABCC6, ABHD12B, ABI3BP, ACO1, ACSF2, ACSM4, ADAM15, ADAM19, ADAM28, ADAM33, ADAM8, ADAMTS12, ADAMTS20, ADAP2, ADCK2, ADCY10, ADGRE2, ADH1B, AIRE, AK9, AKAP13, AKR1C1, AKR1C3, ALKBH3, ALMS1, ALOXE3, AMBN, AMZ1, ANGPTL6, ANKAR, ANKMY1, ANKRD30B, ANKRD35, ANKRD36, ANO2, ANO6, APBA1, APEX1, APOA4, APOB, APPL2, ARAP3, ARFGAP3, ARPC4-TTLL3, ASAH2, ASB18, ASB4, ASIC5, ASL, ASNSD1, ASPM, ATP10B, ATP12A, ATP13A5, ATP7B, ATR, ATXN2, BAIAP3, BBS5, BCL2L12, BEST3, BKGD, BTNL9, C10orf90, C1orf167, C2CD3, C4orf54, C8orf34, CAPN9, CATSPERG, CBLN3, CCDC138, CCDC144A, CCDC157, CCDC170, CCDC171, CCDC180, CCDC27, CCDC74A, CD163L1, CD38, CD44, CDCA2, CDCA7L, CDH17, CDH23, CDHR2, CDK12, CEP290, CERCAM, CERS4, CFAP251, CFAP46, CFAP54, CFAP58, CFAP68, CFAP74, CFTR, CGN, CHPF2, CHRNB2, CHRNE, CLCNKA, CLEC12A, CNGA1, CNGB3, CNTN6, CNTRL, COL14A1, COL16A1, COL21A1, COL6A2, COL6A5, COL6A6, CORIN, CPA4, CPEB2, CPLANE1, CR2, CROCC2, CROT, CRYBG1, CSAD, CTDP1, CUBN, CYB5R5, CYP20A1, CYP3A5, DCHS2, DDX31, DDX60L, DELE1, DEUP1, DGAT2, DHDH, DISP3, DLEC1, DNAH1, DNAH10, DNAH11, DNAH17, DNAH3, DNAH6, DNAH7, DNAH8, DNAH9, DNHD1, DOCK6, DOP1B, DPP7, DPY19L4, DRAXIN, DRC1, DSCC1, DSG2, DTHD1, DTL, DUOX1, DUOX2, ECH1, ECT2L, EFCAB6, EFCC1, EHHADH, ERICH6, EVPL, EXD3, FAM161B, FAM184B, FAM186A, FAM187B, FAM237A, FANCD2, FASTKD1, FBN3, FBXL6, FCGBP, FCHSD1, FCRL6, FERMT1, FHAD1, FIG4, FNDC7, FOCAD, FPGT-TNNI3K, FREM3, FSIP2, FZD3, G6PC2, GALNT5, GBP1, GCA, GCFC2, GGNBP2, GNAT3, GOLGA6B, GPLD1, GPNMB, GPR151, GPR156, GSTK1, GSTO2, HAO2, HEATR5A, HEATR6, HEATR9, HIRIP3, HK3, HMCN2, HSD17B2, HSPB1, HTR1D, HYAL4, IFIH1, IGDCC3, IGFN1, IPO4, IQCE, IQGAP2, IRAK2, IRF7, ITGA1, ITIH1, ITIH2, JMJD7-PLA2G4B, KANK1, KBTBD12, KCNG4, KCNU1, KCP, KDM2B, KIAA0586, KIAA0753, KIAA2012, KIF19, KIF4B, KIF6, KIR2DL1, KLC3, KLRF2, KNTC1, KRT12, LETM2, LGR5, LMNTD2, LOXHD1, LOXL4, LPIN3, LRGUK, LRRC36, LRRC43, LRRC70, LRRD1, LRRIQ1, LUZP1, MALRD1, MAMDC4, MAN2C1, MARCHF8, MCF2L2, MCPH1, MCTP2, MDC1, MEGF11, MEGF6, MESP1, METTL26, METTL8, MFRP, MGAM, MINAR1, MMD2, MMEL1, MMP10, MMRN2, MOCOS, MOGAT1, MPG, MPP4, MRI1, MROH2A, MSH3, MSRA, MST1R, MTMR11, MTNAP1, MTRF1, MUC16, MUC17, MUC4, MVP, MYH1, MYH13, MYH15, MYH2, MYH4, MYH7B, MYH8, MYO15A, MYO1A, MYO1H, MYO3B, MYOF, MYOM2, NAA38, NAPRT, NDUFA6, NEB, NEBL, NIN, NLRC4, NLRP12, NLRP13, NLRP14, NLRP6, NLRP8, NLRX1, NOL3, NOX5, NOXA1, NPHS1, NUDT18, NUGGC, NWD1, OBSCN, OBSL1, OC90, ODF2L, OPRM1, OR11H12, OSGEPL1, OTOGL, OTULINL, OVCH1, OVCH2, P3H3, PADI1, PARVG, PASK, PCCB, PCDHAC1, PCDHGA5, PCDHGB3, PCK2, PCSK9, PCYOX1, PDE3B, PDIA2, PDILT, PGLYRP4, PHKB, PHYKPL, PI16, PIEZO2, PIK3C2G, PIK3R6, PITRM1, PKD1L1, PKD1L3, PKHD1L1, PLA2G4B, PLB1, PLD2, PLEKHG4B, PLEKHG5, PLEKHH2, POLK, POLQ, POLR3B, POM121C, PRAMEF17, PRPSAP1, PRUNE2, PSG1, PSG4, PSG6, PTCHD3, PTPRH, PWWP3A, PXDNL, PZP, QPCT, RAB25, RAD51AP2, RANBP17, RBM23, RECQL5, RFC1, RGL3, RGS9BP, RGSL1, RIOX2, RNF135, RNPEP, ROS1, RP1L1, RPS6KB2, RRP8, RSKR, RSRP1, SAAL1, SAMD3, SARM1, SAXO4, SCN10A, SCN11A, SEC31B, SELP, SERPINE3, SFI1, SFXN3, SGSM2, SH2D3A, SH3BP2, SH3TC1, SHF, SIGLEC12, SLC12A9, SLC13A1, SLC15A5, SLC17A8, SLC22A1, SLC22A25, SLC25A13, SLC26A8, SLC38A8, SLC39A5, SLC45A2, SLC4A9, SLC5A10, SLC5A11, SLCO1B1, SLFNL1, SMG6, SMG8, SMYD4, SNX19, SNX32, SOAT1, SOAT2, SORBS3, SORCS1, SPATA4, SPDYE1, SPEF2, SPG7, SPINK5, SPTBN5, SSNA1, STAB1, STAB2, STARD5, STARD9, STRA6, SULT2A1, SUSD1, SYDE1, SYNM, SYTL1, TAF1B, TC2N, TDO2, TDRD6, TEKT4, TEP1, TEX14, TEX15, TG, THBS2, TLR1, TMCO4, TMPRSS11D, TMPRSS15, TNFAIP6, TNFRSF10A, TNFRSF13B, TNNI3K, TOP1MT, TPH1, TPRN, TPTE2, TRHR, TRIM42, TRIM64B, TRIOBP, TRPA1, TRPM2, TRPM4, TRPV1, TSPEAR, TSSK4, TTC6, TTLL2, TTLL3, TTLL4, TTN, UACA, UBE2Q2, UBXN8, UGT1A3, UGT2A1, UGT2A2, ULK4, UNC13D, UNC80, UPF3A, USH1C, USP35, USP45, VEPH1, VIT, VNN1, VPS13C, VWA5A, VWA8, VWDE, WASHC2A, WDR31, WDR49, WDR87, WDR90, WDSUB1, WFS1, XDH, XPC, XPNPEP3, ZMYND15, ZNF181, ZNF440, ZNF451, ZNF467, ZNF501, ZNF560, ZNF667, ZP4, ZSCAN30
